Paper: PMC11617219
Gene lists read by software from the paper's tables and supplementary files (Rummagene). Names were converted to human gene symbols, whatever the organism studied; row order is not kept.

Column: mmc1.xlsx-Table_S1-Table_S1_Sequence_of_PCR_Primers_Used_in_This_Study
Genes (7): CYP1A1, CYP1A2, CYP1B1, CYP24A1, CYP26A1, CYP2D6, CYP7A1
